Paper: PMC13731846
Source: Rummagene, which extracts columns of genes from supplementary tables. Genes are given as human symbols even where the study used another organism, and not in the table's order.

Column: CAM4-15-e72381-s005.docx-0-Exposure
Genes (92): ADAM23, AGRP, ALAD, APCS, ARL1, BCAM, BOLA1, C1GALT1C1, CA6, CAPN2, CD200, CDCP1, CHST9, CRYZL1, CST6, CYB5D2, DLL1, DNER, DNM2, DSG2, EIF1AD, EPB41, EPB41L1, EPHA7, F2, F8, FAM3D, FUT5, GABBR2, GPC5, GPX7, GXYLT1, HAPLN1, IFNL3, IGF1, IL18BP, IL1R1, INHBB, ITGB2, ITIH1, ITIH2, JPH4, KDR, KIRREL2, KLRG2, LEP, LPO, LYZ, MAX, MET, METTL1, METTL24, MUL1, MX1, NOTCH1, NPW, OIT3, OLFM1, OLFM4, OLR1, PCDHA7, PGLS, PILRA, PIWIL1, PLA2G2C, POMC, PRRG1, PRSS27, RACGAP1, RDH16, REG4, SELP, SEMA6A, SEMG2, SHC4, SIRT3, SPINK13, SRSF6, SSR1, STC1, SUN3, SVIP, TBXAS1, TGFBI, TIRAP, TLL1, TLR1, TMEM38B, TXNDC15, UNC5B, USP25, VCAM1
